Paper: PMC8265944
Source: Rummagene, which extracts columns of genes from supplementary tables. Genes are given as human symbols even where the study used another organism, and not in the table's order.

Column: CNS-27-908-s001.xlsx-Sheet1-GeneSymbol
Caption: used as downstream target genes of the above four miRNAs (Figure 4A and Table **S3**)  Tab S3  Click here for additional data file
Genes (405): ABCE1, ABHD2, ACSL4, ACTR2, ACVR1C, ACVR2B, ADD1, AFF1, AFF2, AFF4, AGPAT3, AGPS, AKAP19, ANKFY1, ANKRD28, ANTXR1, AP1G1, APOL6, AQP4, ARFGEF2, ARID5B, ARPC2, ARPC5, ASH1L, ATP1B1, ATP7A, ATP8A1, ATRX, BACH1, BACH2, BAZ2B, BCAT1, BDP1, BICD2, BLTP3A, BMPR2, BNC2, BPNT2, BPTF, BRMS1L, BRWD1, BSDC1, BTBD3, C6orf89, CA8, CACNA1C, CALCRL, CBLL1, CCND2, CCPG1, CD47, CDC42, CDC42BPB, CDH11, CDK14, CDK2, CDYL, CEBPB, CEBPG, CELF2, CEP20, CHD1, CILK1, CLEC2D, CNBP, CNN3, CNOT6L, CNTN4, CPD, CPEB2, CPEB4, CREB3L2, CSMD1, CSNK1G1, CTDSPL, CTNNBL1, CUL3, CUX1, DACH1, DCAF10, DCBLD2, DCP1A, DCP2, DCUN1D3, DCX, DENND1B, DIAPH2, DICER1, DIP2B, DLGAP2, DOCK4, E2F3, EDEM3, EED, EFNB2, EIF5A2, ELF4, ELOVL5, ELOVL6, ESRRG, ETS1, EVI5, EXOC5, EYA1, F11R, FAM168B, FARP1, FBXW7, FEM1C, FGD6, FKBP1A, FMR1, FOSL2, FOXN3, FOXP1, FREM2, FXR2, FYN, FZD4, FZD5, G3BP2, GABRB2, GABRG2, GATAD2B, GCLC, GIT2, GLUL, GNA13, GOLGA3, GOLM2, GOLPH3, GPR155, GPR180, GPR85, GREM1, GTF2E1, H2AZ2, HAPSTR1, HDAC9, HERPUD2, HIF1AN, HMBOX1, HMGB1, HNRNPA3, HOOK1, HOOK3, IGF2BP3, IGSF1, IKZF2, ITCH, JARID2, JAZF1, KCNA1, KCND2, KCNN3, KDM5A, KIF11, KIF3A, KLF12, KPNA1, LARP1, LDLRAD4, LPGAT1, LPIN1, LPP, LRRC40, LSM14A, LUC7L2, LUZP1, LYPLA1, MAP1B, MAPK1, MAPK14, MAPK1IP1L, MAPRE1, MBLAC2, MBTD1, MDGA2, MECP2, MED29, MEIS1, METTL8, MFAP3L, MIER3, MINDY2, MMP16, MRS2, MTMR9, MYC, MYLK, MYO10, MYO5A, MYO6, NAA50, NAMPT, NCOA1, NCOA3, NCOA7, NEGR1, NFATC2IP, NFIB, NFIX, NHERF2, NIPSNAP2, NOTCH2, NOVA1, NPNT, NR1D2, NR2C2, NR4A3, NRG1, NUCKS1, NUDT21, NUFIP2, OTUD4, OTUD7B, PAK2, PALS1, PCDH7, PCDHA1, PCDHA10, PCDHA11, PCDHA12, PCDHA13, PCDHA2, PCDHA3, PCDHA4, PCDHA5, PCDHA6, PCDHA7, PCDHA8, PCDHA9, PCDHAC1, PCDHAC2, PCGF3, PCMTD1, PDAP1, PDCD6IP, PDGFRA, PDIK1L, PDS5A, PDS5B, PJA2, PLAG1, PLCB1, PLEKHA1, PLEKHB2, PLEKHG3, PNISR, PPM1A, PPM1E, PPP1R12B, PPP1R9A, PPP2R2A, PPP5C, PRDM13, PRDM16, PRICKLE2, PRRC1, PSD3, PTBP3, PTGR3, PTPN11, PTPRB, PTPRD, PTPRJ, PUM2, PURB, PURG, RAB14, RAB31, RAB3IP, RAD51B, RALGAPA1, RAP1B, RAPH1, RASAL2, RBFOX1, RBFOX2, RBM33, RC3H1, REEP1, RFX7, RGS7BP, RLIM, RNF141, RNF44, RORA, RPS6KA3, RSBN1, RSRC2, RYBP, S1PR1, SATB1, SC5D, SCN1A, SCN9A, SDC2, SDE2, SECISBP2L, SEL1L, SEMA3F, SEMA5A, SERTAD2, SESTD1, SETD7, SGMS2, SH3PXD2A, SHANK2, SHOX, SKI, SLC12A4, SLC12A5, SLC23A2, SLC25A16, SLC25A36, SLC33A1, SLC4A10, SLC4A8, SMAD2, SMAD5, SMARCAD1, SMARCE1, SMURF1, SNX1, SNX13, SORT1, SOWAHC, SOX1, SOX11, SOX30, SP1, SPIN1, SPOCK1, SPRED1, SPRY3, SPTBN1, SREK1IP1, SRSF1, SSH2, STRN, STX17, SULF2, SYNJ1, TACC1, TBL1XR1, TEAD1, TFDP2, THUMPD1, TJP1, TMCC1, TMEFF2, TMEM106B, TMEM215, TMEM237, TMEM59, TNPO1, TP53INP1, TRAF3, TRAK2, TRIM33, TRIO, TRIP13, TSC22D1, TUBB2A, TULP4, UBE2G1, UBR1, UBXN4, ULK2, UQCRFS1, USP47, USP9X, USP9Y, UTP15, UTY, VAPA, VCPIP1, VEZF1, VKORC1L1, VPS13B, VTI1A, WBP4, WDR26, WNT1, WWC1, WWC3, XRN1, YTHDF3, YWHAE, YWHAZ, YY1, ZBTB20, ZBTB21, ZBTB41, ZBTB5, ZC3H6, ZFHX4, ZFP36L2, ZIC3, ZNF273, ZNF468, ZNF532, ZNRF3, ZZZ3
